Paper: PMC12804929
Gene lists read by software from the paper's tables and supplementary files (Rummagene). Names were converted to human gene symbols, whatever the organism studied; row order is not kept.

Column: 41467_2025_67235_MOESM3_ESM.xlsx-SD3-Data_S3_Model_performance_on_INT_normalized_protein_levels_for_171_significant_proteins; 41467_2025_67235_MOESM3_ESM.xlsx-SD5-Data_S5_Model_performance_for_171_significant_proteins_of_non-linear_XGBoost_and_linear_models_on_additive_and_non-additive_enoded_genotype_data; 41467_2025_67235_MOESM3_ESM.xlsx-SD7-Data_S7_Bootstrapped_model_performance_for_171_proteins_tested_on_individuals_of_different_self-reported_ethnicities_in_the_test_dataset
Genes (168): NCF2, NXPH1, ANKRD54, STAM, CLEC3B, FEN1, TRIM25, AP3S2, DCTN1, PDCD6, PKLR, ALPI, HAGH, CDH17, FSHB, CENPF, CA1, TBC1D5, PIKFYVE, OPHN1, AZI2, DNAJC9, DNPH1, IKBKG, PRDX1, CLEC7A, CIT, MAVS, ARG1, PRDX2, TAX1BP1, ABO, CD2AP, BAG6, STAMBP, RABGAP1L, DKKL1, RNF41, RPL14, CDC42BPB, CA2, PSME1, KAZN, SMNDC1, MYO9B, DOK1, CLEC4M, AMPD3, KLK1, LRRFIP1, RBPMS2, ST13, TLR3, ENOX2, RABEP1, PRDX6, CLNS1A, DCTN6, MDGA1, FAM3D, LYAR, DNMBP, GIGYF2, PDLIM7, DENR, SPART, CAMSAP1, RILP, VPS53, SESTD1, SMTN, MAP3K5, DBN1, CAT, LILRB5, FGR, CEP85, ERBB3, ELOA, BLVRB, CCL2, IRAK1, CARHSP1, PSMD9, PSMG3, BECN1, DBH, ADD1, TSPAN1, NAP1L4, IRAG2, NSFL1C, UBAC1, SLC4A1, FMNL1, EIF4EBP1, VAV3, NAMPT, TNIP1, NFX1, TGM2, SRP14, PPP1R9B, TAB2, AKT1S1, MUC2, PSME2, USO1, PSCA, MST1, PPME1, KIR2DS4, PAEP, DNAJA4, TSNAX, ACP6, CC2D1A, INPPL1, KLK12, MZT1, CD209, DNAJB2, NBN, TANK, IFNGR2, CCT5, PNLIPRP2, LARP1, YOD1, PIK3AP1, TRAF2, HMBS, CD33, BST1, SIRPA, NFAT5, CRIPTO, CEACAM21, ATG4A, LILRA3, FRMD4B, AXIN1, AARSD1, MNDA, CALCOCO1, CEP170, CGA, TJAP1, ARHGEF12, USP25, IMPACT, DDI2, EIF2AK3, ZHX2, TPSAB1, ABL1, PSMG4, DDHD2, ATP6V1F, FCGR2A, NEXN, GIT1, GSTT2B, TARBP2, EIF4G1, RANBP1, BLOC1S3, ZP3

Column: 41467_2025_67235_MOESM3_ESM.xlsx-SD6-Data_S6_Significant_SNV-SNV_interactions_for_15_proteins_based_on_pair-wise_OLS_models_two-sided_t-test
Genes (8): CDH17, ACP6, FAM3D, CD209, CLEC4M, PSCA, ALPI, MUC2

Column: 41467_2025_67235_MOESM3_ESM.xlsx-SD8-Data_S8_Model_performance_for_170_proteins_measured_by_Olink_in_the_FinnGen_cohort
Genes (136): TAB2, CLEC4M, DNMBP, RABGAP1L, CCL2, SMNDC1, TARBP2, TRAF2, ADD1, ATP6V1F, IRAG2, STAMBP, ATG4A, DNAJC9, CCT5, HMBS, ELOA, CAMSAP1, VPS53, LYAR, BECN1, DDHD2, CC2D1A, DBN1, CLNS1A, PRDX1, DNAJA4, PSME1, YOD1, NSFL1C, MYO9B, EIF2AK3, RANBP1, ST13, IMPACT, UBAC1, SESTD1, DOK1, RNF41, NFX1, AZI2, BLVRB, EIF4G1, GSTT2B, MDGA1, NAP1L4, DENR, TGM2, FEN1, ERBB3, ZHX2, NXPH1, CD209, TBC1D5, CDH17, CEP170, IKBKG, ARG1, MAP3K5, DCTN6, MNDA, CAT, TJAP1, TAX1BP1, PSMD9, ABO, PKLR, MAVS, AKT1S1, GIGYF2, KLK1, SLC4A1, CIT, INPPL1, MZT1, PPME1, USP25, PAEP, FAM3D, ACP6, CALCOCO1, PPP1R9B, NEXN, CENPF, MUC2, HAGH, DNAJB2, FSHB, SPART, TANK, OPHN1, TSNAX, NAMPT, NFAT5, PDLIM7, TNIP1, CEACAM21, NBN, SMTN, PIK3AP1, ENOX2, TRIM25, CA2, PSCA, CEP85, STAM, PSMG4, AARSD1, CA1, CD2AP, PSME2, SRP14, GIT1, IRAK1, PRDX2, RILP, TPSAB1, DCTN1, CDC42BPB, PRDX6, ABL1, LRRFIP1, FRMD4B, PSMG3, ANKRD54, AXIN1, BAG6, AMPD3, FGR, RABEP1, NCF2, ALPI, EIF4EBP1, DDI2, LARP1, CARHSP1

Column: 41467_2025_67235_MOESM3_ESM.xlsx-SD9-Data_S9_Bootstrapped_model_performance_for_411_proteins_in_measured_in_the_Holbaek_cohort_tested_on_190_individuals
Genes (334): VASN, HP, CFH, PEPD, PON1, WFDC3, PNP, FCGBP, CFHR1, SERPING1, VTN, SERPINA6, MASP2, MYL9, CRTAC1, ATRN, ASAP1, HSPA1B, AMBP, CP, C2, PDLIM1, HSPA8, CD14, SERPINA1, F11, CD44, SAA1, TPM4, FCN2, CDH5, GALE, RAB10, A2M, APOH, APOA2, CDH13, GGH, PRG4, ACTBL2, CTBS, SERPIND1, SERPINA10, B2M, ACTG1, APOL1, C8G, CFL1, CSF1R, LRG1, RAB11A, P4HB, GP9, SH3BGRL3, COLEC10, C4B, RYR2, PIGR, RAB1B, C7, PROS1, SHBG, C9, YWHAZ, POSTN, ILK, RAB2B, TUBB4B, F13B, SPP2, CAP1, GOLGA4, APOA4, HPR, APMAP, PZP, MYL6, COL6A3, TUBB1, PTGDS, FBLN1, ITIH1, F12, VPS13A, VILL, MASP1, IGFBP7, COLEC11, FN1, PROZ, TMEM198, RPS6KA3, GSN, FETUB, TPM3, S100A4, HBG1, IGFBP3, CRISP3, TPM1, ECM1, C4BPA, HSPA6, PPBP, LOC102724971, HLA-C, ADIPOQ, C1QA, KLKB1, CLIC1, CAMP, PON3, ENO1, RARRES2, CNDP1, CA1, HSPD1, SPTA1, PARVB, TNXB, C1R, HRG, S100A8, MYH10, GPLD1, SERPINF1, FASN, SELENOP, HBB, C1QC, LNPEP, FGG, BTD, TGFBI, ICOSLG, HSPB1, VWF, PLTP, AGT, SERPINC1, KNG1, APOD, MYH9, COL1A1, ALB, ABI3BP, MMP2, SPARC, IGLL1, KRT10, HBA2, PLEK, BCHE, C4BPB, OLFM1, GP1BA, APOM, EFEMP1, SPTB, LTF, CA3, SELL, LGALS3BP, MBL2, F9, C8B, IL1RAP, TPI1, PLG, SRGN, LOC102723407, ERN1, APOF, MIF, HGFAC, ZYX, LCP1, ALDOA, IGFALS, F7, CFD, CPN2, TTN, ITGB3, C6, FERMT3, ORM1, PKM, LDHA, AFM, KDR, C8A, CLEC3B, ANPEP, FGD2, LDHB, TMSB4X, ALDOB, CST3, GLIPR2, GP5, CAPN1, SAA4, SERPINA4, PPIA, PDIA3, TUBA1B, GSTO1, F13A1, CPN1, C16orf46, PRDX6, LTBP1, APOC4, APOA1, DSG2, APOB, C5, TLN1, CD109, C1RL, LPA, CHL1, PI16, MCAM, CFI, VCL, GPX3, MMRN2, IGFBP6, GANAB, HBD, ORM2, COL6A1, CLU, ITIH4, APOC1, PFN1, A1BG, PLXDC2, VNN1, APCS, MYL12A, HPX, PCYOX1, GP1BB, GALNT5, C3, PROCR, SERPINF2, FCGR3A, COMP, GAPDH, LAMP2, HSP90AA1, YWHAE, PRDX1, APOC3, TAGLN2, FLNC, PROC, CPB2, CRP, NRP1, SERPINA7, DEFA1B, C1S, AZGP1, ENPP2, WDR1, MST1, ACTB, KRT1, C1QB, VCAM1, ACTA2, TF, PGLYRP2, LUM, AHSG, HSPA5, HABP2, MEPE, NPEPPS, IGLL5, ITIH3, ALCAM, ITGA2B, THBS1, TTR, PRDX2, PF4, MAN1A1, LYVE1, DPP4, TFRC, LCAT, MSN, SERPINA5, CD5L, ITIH2, FCN3, THBS4, QSOX1, FGB, IGFBP4, LBP, FGL1, SERPINA3, FGA, APOE, F5, LYZ, PTPRG, GC, F2, PGK1, MIA3, RAP1B, UBB, ANK1, NCAM1, ACTN1, KRT18, FLNA, CCT3, TPM2, RBP4, CFP, DBH, C4A, F10, CALM2, JCHAIN

Column: 41467_2025_67235_MOESM5_ESM.pdf-4-ALPI
Genes (7): FAM3D, PSCA, ABO, PAEP, CLEC4M, ALPI, CD209
